Paper: PMC13791703
Source: Rummagene, which extracts columns of genes from supplementary tables. Genes are given as human symbols even where the study used another organism, and not in the table's order.

Column: v1.xml-Table_1-Gene
Genes (5): COL4A1, FAM13A, PPFIA4, IGF2BP1, PTGS2

Column: 12903_2026_9748_MOESM2_ESM.xlsx-Sheet3-gene_name
Genes (1469): PDZD4, RAB30, PPM1K, PRKD3, TDG, RNF144A, SPECC1, NTAN1, ARMC9, ZC3HAV1, ALCAM, RBSN, SMG1, ATG14, ZNF236, LRRC37A, LRRC8D, BRCA2, DYNC2I1, HS3ST5, JAG2, GOLGA8R, IFT74, RCOR1, PRSS23, ZNF532, MIS12, RPP14, OBSL1, LYRM7, MREG, PDE7A, SORBS1, MMGT1, OTUD3, CORO2A, SMARCB1, CARHSP1, GNB4, CCDC71L, NPIPB11, SIK3, INSIG2, ANGEL2, CHCHD5, RAPGEF5, CAMK2D, NEDD8, NPHP4, GPCPD1, WDR17, CASKIN1, TGFBR1, MED18, RTTN, KCNG3, PRKD1, LHX6, GK5, PACS2, NUP37, NDUFAF7, GOLGA6L9, CRYGS, NBPF8, TENT4A, ATP5PO, PLEKHA8, CRYZL2P-SEC16B, ZBTB25, ADSS1, SASS6, GREB1L, TTYH1, UBN2, PLEKHA7, PRKG2, MCM3AP, ZNF160, RAPGEF6, YPEL4, MUC20, PCLO, INTS8, HS3ST3B1, EGFR, EPHA3, ARHGAP24, TUBGCP2, CNOT2, NAT10, GAB1, ACER2, PRKAA2, IVNS1ABP, SLC39A10, TCTN2, PRRG3, PRP4K, CHMP1A, NPIPB4, PER3, TGFA, EPS8L1, CRADD, SP100, LTN1, SLC30A9, BLTP1, GPR183, CLK1, GOPC, NUP43, CLCN6, AKT1, PAPOLG, FNDC3A, MADD, FSAF1, SH3KBP1, MAP3K1, DLG2, EBPL, PARP15, RFWD3, SMCHD1, PCID2, RNF141, SDK2, NUDT19, TACC3, TTC39C, UBE2I, DDX3Y, SGPL1, DCAF4, ANP32A, RIC1, CNOT1, ARHGAP12, FGD4, KCTD16, PPP1R13B, CLCN7, HLA-F, PRDM5, PHLDB2, SLC35A3, KATNAL2, TOP2B, ABHD18, TBC1D8B, HAS3, TUT4, RBM17, PRXL2A, TNFSF10, FHDC1, UNC5B, IL1RAP, HDX, GOLGA8N, SSC5D, SPTLC3, HHIPL1, KLHL24, ZNF76, HSPA1B, FAM229B, POLR2J3, LAMA4, LAMB1, SLC7A5, DDB1, CDC40, SCPEP1, YTHDC1, MAGI2, PTHLH, PFDN6, ATOSA, OSER1, TRPM7, PIGA, CACNA2D4, CNOT10, WRAP73, AP1AR, SESN3, ZSWIM5, SOWAHB, PINLYP, NPTXR, USP54, NKAPD1, PLEKHH2, DOCK7, PPAT, RSPO3, PDPK1, ATRX, FGF11, CNTNAP3, IL13RA1, SNRPB, EMC1, RREB1, C2CD5, POMT2, PPP4R4, CFH, INPP4B, PHF24, MAP3K11, TUBGCP3, REV3L, MSANTD2, GGA3, DSE, TAFAZZIN, FBXW11, C9orf72, KLF4, HAUS8, PXDN, SETD7, RORA, GCNT2, ADCY8, MANF, EXPH5, CREG1, NEBL, MED9, NUP54, SNX13, LIMCH1, CELSR3, TMF1, VPS4B, MUC1, SRGAP1, RBL2, LPIN2, IRF9, KLF7, PRKCI, SGK3, ZNF678, PALMD, CD274, CLDN4, GAK, MRPS22, CES4A, ARFGEF1, KDM3A, TRAPPC2, COQ4, DCUN1D2, TMEM74B, CPLANE1, TTLL7, INPP5B, USB1, SLC11A2, GABRR2, RALGAPA2, HTR2B, SHANK1, PAG1, PARD6B, MISO1, NUP214, VCPKMT, MLLT10, SHMT2, COPS7B, CAPN7, SPAG9, MBTD1, ERGIC2, PTPN12, BARD1, GOLGA8A, GPATCH2, BCL2L11, ESR2, ADAM19, MESD, SH3YL1, RALGAPA1, UPK1A, ATF2, KBTBD8, UGCG, ANKRD18A, SFT2D2, GTF2I, ZNF25, TOP3B, NAMPT, BOD1L1, TAF15, HSP90B1, COL6A3, STIM1, KIF3A, CDH6, USP43, FAXDC2, ALDH3A2, C19orf38, TICRR, NUP58, PEPD, MAB21L2, ARHGAP10, SPATA2, CERS4, NRXN1, CEP63, FBN1, CA5B, UBR4, MED23, IGDCC4, MYSM1, MTERF4, VSTM5, STYK1, DDX3X, PLCD4, ZNF461, RB1, ELF2, CYP51A1, MACF1, WRN, STAT5A, RC3H1, PPP6R3, INTS2, ACE, LATS1, CNTLN, CCDC180, ARRDC4, TFR2, MEIS2, ABI1, KCNMA1, MRAS, RPS14, F3, COL4A2, MAP3K8, SMARCAD1, ARK2N, CCPG1, MTMR1, DBP, ECHDC1, AFDN, AGT, GBX2, NCOA2, IKBKG, CLEC16A, SPRYD7, PIK3R3, NEDD4, DEPDC1B, ZZZ3, SPG7, ANKRD27, SULT4A1, ARFGEF2, IPMK, TAF1, DENND2B, FBXW10B, RPS4X, TRIM66, KIRREL3, COL4A4, ANKHD1, CTTNBP2, PEG3, VPS26B, SNAPC5, AMER1, CERT1, KCNMB3, AUH, AEBP2, ACADM, SMAD5, DTX3, CIAO3, TOGARAM1, ARHGDIB, MVD, VSIG1, WSB1, THBS1, BMAL1, ANKRD28, GALNTL6, PI4KA, PPP1CB, JADE2, HECTD2, PCYT1A, IFNAR2-IL10RB, TBL1X, IMPA2, NAA16, DFFB, DTNB, BDP1, GNAI3, SMC3, MAP3K12, NHS, GOLGA8Q, CNTN3, DNMT3B, SNRNP35, ANKS1B, LRP2BP, YAP1, MICAL3, ZNF783, RAB11FIP3, NFKB1, THRA, MBNL2, NFS1, TSHR, TRAF2, AVL9, RANBP2, MYO5A, ARL5B, FAM185A, FAM13A, SLC29A3, HDAC9, PPL, EPHA5, ZZEF1, SNX19, GLIS3, PPIA, CHD6, FMN2, KLHL11, POT1, ECM2, LRRC39, TRIO, DMXL2, OTUD4, CDKL2, PATJ, XKR8, TRPC3, H2AZ1, NT5DC4, WWOX, SAPCD2, KCTD10, PAXIP1, SERPINH1, STX3, DGKH, ZNF70, RICTOR, NECAP1, WASF3, CEP135, NCOA7, ZBTB20, ATOH8, PRKX, ZC3H14, SLC16A14, ERBIN, C1orf159, ATP5PD, N4BP2L1, IRAK1BP1, ERI1, GCNT4, SYNE2, ZC3H12B, CASP7, GLCCI1, PLCXD1, EIF3I, EHD4, RNF213, SFI1, DLK2, TNIK, PCTP, HDLBP, JMJD6, TMEM120A, PMPCB, AKAP8L, SERPINB6, TCN2, TTK, RAB1A, YTHDC2, SPTBN2, KCNE1, NVL, LYL1, PPFIA4, ARHGAP35, MARCHF5, ZNF483, EPG5, RAD51C, HEATR5B, NBR1, LMBR1L, USP12, MRPS31, LRATD2, FASTKD2, TIAM1, PPHLN1, FANCE, PIP5K1A, SIRAL2, FANCL, MXD1, SACS, CKAP2, NCAPD3, ISG20, ASB5, AMPH, BRD1, MID1, PRRG4, AGAP1, RGPD6, CARNMT1, ATP9B, DZIP1, NUS1, MYRIP, FASTKD3, SRP54, PPP1R12C, EYA4, ACBD7, PANK1, SLFN12, GHDC, CWF19L2, DIS3L2, NOC2L, BACH2, ZNF275, PRMT1, CTSA, ZNF286A, RABGAP1L, DENND2C, FZD3, NKTR, GMCL1, AASS, EPB41L3, NOM1, LCA5, PEAK1, NSUN3, DHFR2, XNDC1N, PHC3, SPECC1L, CLCN5, FBXO41, CCDC7, RAB11A, CPEB2, STAT3, PES1, RHOA, KCTD9, ZBTB34, FNBP4, CCDC200, GAN, RCAN1, RBM7, TBK1, CDK5RAP2, SLC18B1, RPA4, CACNA1C, FER, KANK1, SOX7, TANC2, LGR5, RGPD5, ZNF224, DCAF6, MACROH2A1, KIAA1614, PRIMPOL, PPP4R3B, INTS6L, ZNF445, NCOR1, AQP3, PDP2, EDRF1, FRMD4A, ZNF264, ATP8A1, SKP1, RNF207, PPTC7, FMN1, CEP170, KLF8, PNO1, CREB3L1, RNF39, ARTN, DYNC2H1, IFRD1, RBM4, TIA1, ZIK1, BRAT1, GOLGA8B, GFPT1, HAGHL, HERC3, KLF5, SENP7, NPHP3, PUM2, RPL19, LAMTOR4, ANK3, FCHO2, BICDL2, CSPP1, SSR1, ARID4B, ATAD2B, WDR91, HNRNPA2B1, NMNAT1, CLN5, IQCJ, NAXE, YIPF6, CEP95, GIN1, CNTN4, CFAP44, ANKRD17, ANKRD33B, MTMR2, DYNC2LI1, VDR, METTL6, SLC38A2, TTC21B, MTHFD1L, RHBDF2, MOSPD2, GOLIM4, MRPL42, NF1, APPBP2, TAS2R19, ZNF791, PSTK, LRRC4, VPS41, MPHOSPH9, TASP1, S100A16, SLC2A14, ARHGAP42, CAPRIN2, PWWP3A, SH3TC1, TBL1XR1, GTF2H1, MCPH1, CLK4, BTD, NFKBIZ, ARID3A, VPS26C, FTO, ACOT9, FEZ2, MICU3, PHKG1, GSDME, SCART1, CACNA1A, TMEM59, MTRR, CUL3, NR6A1, MVB12B, WWP2, PENK, COLEC12, SEC23IP, SSH2, PGM2, MISFA, COL4A1, FNDC1, DNAJA4, ANTXR1, CRBN, UBR3, DENND4C, SRGAP3, COPS7A, MBIP, RLIG1, ZBED2, BICD1, SLC37A2, WNK1, EHBP1, SLC25A36, ZNF510, LVRN, SMCR8, CLPB, AGTRAP, RSBN1, TBC1D23, HECTD1, STAT2, PCMTD2, EOGT, ANKRD36, NBEA, INTU, DNAH14, PITRM1, TRNT1, GHRL, IGF2BP1, NDUFB9, N4BP3, MRPL46, MTR, XPR1, RHPN2, ERRFI1, CFL2, SOST, CMYA5, DHX15, HMGB1, ZNF266, IQANK1, LSM11, ANKFY1, SEC14L4, JMJD7-PLA2G4B, TASOR2, AP3B1, STX16, APAF1, ZNF431, PLEKHG2, CDC14A, ZNF496, INO80D, ZNF585A, ZC3H12C, TANC1, CCDC66, EIF2AK3, FZD5, CPT1C, S1PR5, POSTN, FAN1, GORAB, PPIP5K2, AGL, FRK, DNAI4, PSD3, WDR35, RAB3GAP2, LGALSL, NR3C2, UBE4A, FERRY3, SLC15A2, PLAU, TPM3, OSBP2, ITPRIP, SDCCAG8, CNNM2, PRICKLE2, FBXL20, CCDC82, SKIC3, APOL6, CDK17, CFAP298, SLC17A9, CHFR, CPEB1, AK9, RLIM, UTY, MINDY2, GOLGA4, ANK2, PDE8B, CILK1, CLDN15, MTUS1, PDGFB, TBC1D32, RCC1, ZNF280D, SIK1, CCDC74A, ANAPC5, MZT1, NMT2, MYH3, ALMS1, CAAP1, CREBZF, MAGOHB, CNEP1R1, BTAF1, VIRMA, ZNF354C, RHOBTB2, PFDN5, PFKFB2, LCOR, ZMYND11, MGAT3, ERICH1, PDLIM5, SEC16B, LEMD3, GRIP2, RUBCNL, URB2, RBM25, RPH3AL, MAP4K3, ATP13A2, TMEM217, FHIP1A, TCF7, MEF2A, IDI1, WDR1, ITGA5, ATAD5, FYB1, CXCL8, AKAP11, MED17, MTM1, ASB7, CNTRL, ABCD4, TMEM135, ATOX1, CDYL, NDUFS1, WNK3, PCDH7, PBX4, MYH10, HELB, CAMTA1, LBX2, PAK1, WNT2B, SDHC, VPS13A, NR5A2, CDK1, SLC25A27, MSLN, TXLNG, DENND3, SERPIND1, SLC25A15, DCUN1D5, NBPF12, RGPD4, STARD5, DHX35, MX1, SSPN, NDP, SNRPD2, ABCE1, SPDYE13, LARP4B, SNX32, RNF10, METTL25, FAM76B, USP31, SIK2, DAB1, BNC2, DUOX1, BKGD, RBPMS, SYTL5, TMC7, LINGO2, SKIC8, KLHL29, GPAT4, PHTF1, CENPE, NBPF11, BRWD3, DRP2, DHRS11, GOLGA6L10, RASA2, DIS3, SLC4A4, ZNF444, CAPZB, WDR37, DDHD1, PAQR3, PIK3C2A, NOSTRIN, RUVBL1, ITSN2, CREB1, GPER1, LIG1, PHTF2, PLSCR1, CCSER2, SETD5, UBR5, TMEM39A, HBS1L, PDE10A, BCAS3, SYTL2, RBM20, BCO2, CYP1A1, ZNF451, FOXJ3, DBT, PTPRN, NIT1, SAMD3, SS18, TRMT9B, CHD2, IL20RB, PDE4C, PRTG, ZNF124, ATG9B, TXNRD2, SPDYE16, IRX2, CPSF4, DBNL, MORF4L1, CP, POLG2, PDK3, ZDHHC17, REC8, SOX13, GPATCH4, CNOT8, MPPE1, KRIT1, CCDC158, MYO1F, DNAAF11, RNF115, NBPF20, VPS53, INPP4A, FGF14, HNF1A, KRABD2, FAM131B, CELSR1, ABL2, CNGA3, KDM5B, KDM6A, NGFR, STK4, PPP1R37, ASH1L, CSNK2B, RAPH1, RANGAP1, CHMP2B, AP1G1, CABLES1, TTN, LIMD2, ELP1, SAMD5, FLVCR1, FHIP2A, BRWD1, LRSAM1, KMT2A, FBN2, LMLN, KIDINS220, CDK6, ABCA10, FMR1, HMGXB4, KIF14, SPIDR, UPP1, MPDZ, OGT, USP28, CBX3, RHOBTB3, ARID1B, ZXDC, TRERF1, TNK1, EVI2A, ARK2C, SAP30, SMAD1, SHPRH, RNF44, FBXO43, SWAP70, WWC1, PDK4, OGA, ATP2B1, CDH11, GALNT12, SYNE1, NOS3, SIRT7, PTPN18, KRTAP5-2, DENND6A, CAST, NEK6, PDE8A, DEPDC1, RADX, SYNJ2, RABGGTB, LRP8, UGGT2, KREMEN1, SH3BP4, PON2, TNKS2, GBE1, ATG7, NCKAP5, BMP4, ZC3H7A, SNX9, TBX2, GCOM1, SUMO4, FGFR1OP2, PCBP4, NAA25, KBTBD7, CCL28, TP53INP1, HSPA5, ABCA13, ZNF813, YTHDF3, DHX8, CSNK1D, OR1K1, PRR4, OSBPL6, ZC3H6, ITGB8, ZFAND5, SGIP1, ACOX2, EGLN3, RUNX1, MEX3C, TTC34, TPP1, TAS2R20, DICER1, CCDC146, RAPGEFL1, RBM45, PAWR, RAB3IP, HMGCS1, PM20D2, AKAP9, MIS18BP1, GLG1, PPP1R12B, ANKRD24, TARDBP, DIP2B, PSMF1, TBC1D28, CNPY2, PHF11, SLC19A2, RBM47, FNBP1L, CLDN12, TRIP4, CDON, LAMC2, EIF4A1, CMTR2, GSTCD, PPFIA1, TET2, SLC16A3, MAGI1, HELZ2, ZNF141, MSS51, OSBPL2, RILPL1, ARB2A, PKN2, FAM53C, THAP1, TAF13, LY6G5B, FMNL2, HNRNPL, UBE3A, PARPBP, DENND4B, BRIP1, ZNF318, CELSR2, CALD1, CEP57, RNFT2, OTUD1, KMT2E, FAM111A, UVSSA, SNRNP48, CASP3, ZNF317, COL11A1, CEP152, CACUL1, CC2D2A, TMEM181, GDI1, PRRC2C, AGO2, C1orf21, SLC23A2, ZSCAN2, HLTF, SLC6A6, RHBDL1, LRRC37B, DYNC1I1, NNAT, CGAS, CHD9, PRDM10, NFIB, LPCAT2, TENM3, DNM3, ASAP2, CSNK1E, EML5, LRGUK, IL6R, GPRC5A, TTLL5, GTF2H2C, SEH1L, AMZ1, ETFDH, PRKN, RIMS2, PNPLA5, PIK3C2B, ZCCHC2, PRKRA, SIPA1L3, CALM2, TUBE1, FAR1, SNX6, GLS, HYCC2, CXCL3, NEK10, PRDM16, NFE2L2, CFB, RAPGEF1, TBCD, GALNT3, ARFGEF3, PTGS2, LSMEM1, HAUS5, FAM193A, POLQ, SESN1, PLCL1, GOLGA1, ATXN7, GCLC, SEC24A, NLRC3, CDH2, MTPAP, CDK13, ENDOV, NUP155, MARF1, ZNF346, PRMT7, LIFR, PSD4, RASL12, FGL1, RIOX2, TRIM2, DMXL1, TEC, USP32, LRCH3, GRIK2, TRIM33, FAM90A20, PSMD1, VPS13B, TPP2, BRAF, RCN2, SSBP3, THRB, RBPJ, TUFT1, PRDM15, UGGT1, PAFAH1B1, RELT, ATXN7L1, FUBP3, ATXN3, TRAK2, ZNF567, ABCA9, NEK1, SAXO6, RCHY1, TAOK3, CCDC144A, FOXO1, HERC4, ABCA8, EPC1, USP9Y, XPO4, SENP6, POLR3G, SCAI, E2F8, RASGRP3, HOPX, PICK1, MINDY3, E2F7, MTF2, PYGB, CEMIP, C1S, SMN1, DAAM1, TFB2M, LYST, AMD1, TSC2, KIAA1328, CPSF7, VWA1, TMEM70, MOK, TCF4, ZNF462, ATP10A, IFT70A, TNFAIP6, FBXO25, KLHL3, ZNF211, PTPRE, RPGRIP1L, MMP17, PRPSAP2, PSMA4, SPICE1, FGFR2, PDXK, PAXBP1, RHOBTB1, MATCAP2, NOTCH2NLA, TRAPPC12, DNAH5, XKR6, HDAC8, SECISBP2, PLEKHG1, CCDC127, LOC102724594, ANKRD39, NME7, CEP41, BIRC3, TNRC6A, VGLL4, TC2N, RIOK3, ITGA7, BAIAP3, GMFB, ARHGEF28, ZNF473, LIMK2, HADHB, SACM1L, FOXP1, ATG16L2, UNC13B, LRP1B, PCDH1, DAPK1, AKT3, GJC1, GRM7, CLMN, TRAF5, NPLOC4, NCR3LG1, PPFIBP1, GOLGA8H, MKLN1, LEF1, DSP, MKRN1, LETM1, PLEK2, PPP6C, RELA, C11orf58, AP4M1, C2CD2, ZFYVE9, IARS1, PTPN11, INSYN2A, SHANK2, NBPF14, LRPAP1, EIF3F, VPS35L, TELO2, KIT, MYCBP2, CHIC1, DLG1, CSTF1, CDC50B, ABCD3, CYP4V2, CLIP4, HMGCR, LRRC27, LMO7, ATM, PDGFRA, SIPA1L2, L3HYPDH, POLI, PSG8, SOAT1, FAM216A, NBEAL1, CCDC74B, PRPF39, NABP1, GBP1, SS18L1, DTNA, DNAJC11, RASAL2, ENTPD6, TAS2R43, DAAM2, RASEF, KDM5A, POU2F2, DNASE1, TINCR, DTX4, NOAZFP, LDAH, DDX18, FANCI, MAGED4B, VWC2, SLMAP, GLB1L3, ZNF528, SEMA3F, RGPD8, PUM1, ADAMTS12, NOCT

Column: 12903_2026_9748_MOESM2_ESM.xlsx-Sheet4-gene_name
Genes (1269): WSB1, PCDHB6, C9orf43, ZNF664, WBP2NL, ZFYVE16, ERMAP, VXN, PTPDC1, BTD, KLC4, ANO5, PIERCE1, ANKRD9, SLC1A3, TAS1R3, LRRC61, SPATA25, APOL6, MFAP3L, ACACB, TECTA, CPT1A, VPS35, PON2, THEMIS2, DHFR2, PODXL2, ZNF821, ZNF454, RADIL, SCNN1D, DPH1, DNAJC10, TTC3, SCAP, PPP1R3E, PNPT1, GLYATL2, KLHL29, REST, ZBTB48, PTP4A2, N4BP2L2, OSCAR, TEC, MILR1, ZSCAN30, KIAA0040, HELLS, TSPAN4, LNP1, ZNF37A, ACAP3, GJC2, PTRH1, FKTN, HDAC8, PCDHA7, GFOD2, ZDHHC11, CTDSPL2, LEKR1, CD46, PSG9, NEURL2, NCBP3, SWSAP1, PAXBP1, DCTN5, CHAC2, FXR1, ZNF837, SNX25, MIIP, XXYLT1, EMC8, IKZF2, UBA7, SSBP1, DPP4, USP49, AKR1C3, INA, ESS2, UTY, TIGD7, ZNF257, NDST2, FCGR2A, GRK4, NSL1, KIRREL3, RNASET2, RBM17, NTN4, EID2, CSTF2, SPAG4, TRIOBP, PCBP3, LYL1, PPIH, AFAP1L1, ST7L, PRR5L, YPEL4, PRPF18, ZBTB37, ZNF551, CTSH, DDB2, WIZ, DUSP12, UQCC3, VPS8, RNASE4, TMCC2, TSPAN10, TNFRSF14, OPLAH, THAP2, KLHL28, JAKMIP2, ST3GAL2, ZNHIT6, ERG28, BRAT1, ANKRD27, SMC6, DSE, ADARB1, KLC1, SLC9D1, CNTN4, NDUFB3, ST6GALNAC2, MYH7B, SP110, OMG, TRAPPC4, PRDM2, NCAM1, PEX11G, TMEM176A, OSBP2, NPHP3, STARD10, GPR162, ZNF260, RTN4IP1, CDAN1, RTL1, TFAP2C, NBN, SEC23A, SPIN2A, OSBPL9, MDFIC, NSD1, DLK2, MELTF, DRC3, ARHGAP45, AMER1, RAB40A, PRPH2, SLC35H1, TRIM54, TTLL11, VSIG10, BIN3, PTPMT1, CDH13, CASK, TVP23A, CS, LRRC37B, CCDC18, RBM4, SLC16A8, TRA2B, FAM151B, DTNB, MRPS24, PPHLN1, MTX3, SHANK1, TEK, PLEKHA3, WDR90, PTGIS, ODAD3, TIPE1, OGFOD3, SLC39A11, CCDC57, PI4K2B, DNAH1, CHD6, UQCC2, PEAK3, CNOT7, FOXRED1, ZNF583, TATDN2, REC8, UBXN2A, TRERF1, LAYN, SRGAP2B, FANCG, PTP4A1, TRMT6, ZFHX2, RCAN2, ERVH48-1, MPP3, SYCE1, STPG1, AVIL, LRIG2, KLHL41, LRRC51, SPTBN4, SLC26A11, ROR2, RPS10, TP53TG5, TRIM11, CDKN1C, TNS3, ZNF660, SIRT3, LPL, EIF3I, CLDN4, SLC25A53, ZNF470, FHL2, SLX1B, COPB2, SMAD4, MTERF2, SNU13, FRMD5, PLEKHA6, DDX5, LRRC36, TLCD4, MFSD2B, CA5B, INTS7, PCSK6, ADM2, SAP18, POMK, AMIGO2, TTYH1, NRXN1, MNMIP1, TMEM14B, NPIPA6, PPP1R2B, CFAP410, MYO15A, MCHR1, PEX13, B9D1, VCF1, ALG12, RTN3, SPATA24, NEDD4, MYH10, ZNF677, INTS11, MME, CD47, RASD2, CNRIP1, LOC728743, HSF1, NVL, SOCS7, ZNF544, SBF2, RRP7A, TERF1, SYNGAP1, DIPK1B, CNKSR3, SLC44A1, FAM120B, RNLS, U2SURP, HUNK, PPIL2, ATP5MF-PTCD1, ZNF772, CFB, UCHL3, KCTD13, STAT2, RNF175, STK25, COA1, MBTPS1, SRGAP2, HCAR1, ACAN, WSCD1, PNMA2, MTSS1, HSPB3, ZNF175, ACVR2A, NME6, RABL6, NBPF1, TRABD2A, SGK2, RNF24, ZNF589, TOP1MT, CLDN23, LSS, RNFT2, C1QTNF12, SNIP1, RGS12, GPR176, ZSCAN31, IGF2, ZNF274, RIPOR1, HGH1, ETFRF1, PSME3IP1, SLC27A1, GALNT16, MSL3, DNASE1L2, CTAGE4, RCOR3, GPT, SLC25A24, ORAI2, PAQR4, SERHL2, TYW1B, ZNF813, DCP2, NDUFS2, NEK8, GALNT6, ZNF892, CA11, EIF3CL, DISC1, MYCBPAP, ZNF469, PRR5, LRRC46, CYCS, N4BP3, VAC14, DAB1, NRP1, BANP, SELENON, SNPH, DPM1, EIF3F, CC2D1B, TMEM35B, TBC1D1, GPR161, NT5DC4, PDE4DIP, RTEL1, FGFRL1, DENND2A, NRDE2, GOLM2, ATP7B, KANSL1, ATF4, TM2D1, KDM4C, VPS26A, ACTL10, ZNF879, ANKRD36B, TYRO3, RINL, SNAP25, AQR, QRICH2, ZNF382, HENMT1, DYNLL1, ZNF572, CRB1, SEMA4F, NDUFB9, SZT2, ZNF814, HIP1R, AMZ1, RIN3, AGER, ELAVL1, SRD5A3, SUN2, ALG1, PCCB, DYRK1A, HELZ, AIMP1, KRR1, CYP1B1, DNAJB12, PPP2R2D, ZSWIM7, PLXNA3, NKTR, GREM1, ENOX2, PEX26, SAC3D1, DPYSL4, SEC14L1, ANO8, ATF6, ZNG1A, CYP2D6, ERMP1, CCZ1, PSD, TTC7A, FBXL2, DNMT3A, PANO1, CBY3, SPEF2, MRPS5, CHPF2, LYAR, ZBTB10, PTK6, DYNC1I2, GPR156, NT5DC2, SCAMP4, LETM2, FNDC5, RSRP1, BBOF1, ZNF559-ZNF177, ABCB1, PTPN21, EEF1D, SLC4A8, PTGR2, ETV4, RAB27B, MATR3, TSSK2, DNAJC7, CROCC, ZNF530, LRRC73, AKT2, SYNGR1, LYSMD1, DCLK1, H3C6, RPUSD3, IFT122, UNK, PLEKHA5, BAIAP3, TMC7, C15orf40, FBXL3, CYP20A1, DHRS12, GDF11, MXD4, FAM78B, LARS1, DCLRE1B, FLACC1, SNX12, COMT, RUMY1, RMND5B, PAQR3, GOSR2, ZBTB35, PANK2, FAM174B, BRINP3, MLLT6, CUBN, VSTM4, NAA16, PCDH18, KLHL7, NBPF12, BCL2L11, PKM, GGH, SLC34A3, LRWD1, FCGRT, A2M, PPP1R16A, SEC61A2, ILDR2, TACC1, ABHD17A, RGS9BP, OGFR, ARHGEF18, GLRX2, ORMDL1, ZNF43, TAGLN, ZNF2, SMIM8, ZNF287, TMEM11, CENPP, SCN3A, MAPKAPK5, FXN, ZNF417, CD302, ANO4, IFTAP, GATAD2B, FSCN2, PARP1, SMIM7, MTRFR, SLC6A9, LCA5L, EHD1, YTHDC2, ATXN1, GUK1, ZNF765, IST1, SEC14L2, LAS1L, TGIF1, RNH1, ITGA4, ELOVL2, MAPK8IP2, ANO7, MZT2B, LRRC3, MARK3, ANK1, TMEM121, CENPA, MMP24OS, FKBP15, FBXO31, FDX1, FBXL6, SAXO4, HLA-F, ZNF552, USE1, ANKRD1, MRPL33, DCAKD, GPATCH2L, CEMP1, RAB17, DEXI, KCNK15, APLF, TG, RETREG1, AFMID, ZNF431, ITGA6, IL27RA, LRCH2, ZNF341, FAM133B, RNF144B, DCAF10, SEPTIN11, FN3K, SCOC, ELMOD3, GSPT1, PPP2R3B, NAP1L3, SSC5D, MAB21L3, AK8, LARGE1, ZCCHC8, UBE2K, CORO6, GABRQ, ELAC1, FBXL18, HEXD, CHSY1, CARD8, RUNX3, PIK3R3, USP30, QTMAN, ZNF396, UQCR11, ZBED11, PSORS1C1, ICAM3, STK16, UTRN, SMIM29, PHOSPHO2, TP53I3, TSG101, ZNF780A, ZNF44, COA8, RTL10, NLRP14, SHFL, MATN1, ST8SIA4, SCUBE2, TTLL3, FOSL1, TM2D3, ADAM21, TLNRD1, CDC27, SAP30L, INTS6, YTHDF3, ZNF549, HTR1F, MIF4GD, ZNG1E, IFT46, FAT3, ZNF28, PNMA8B, PKP4, LILRB3, RAD50, NCKAP5, ABCB8, NEIL1, RB1CC1, UBXN7, PYGO1, OR2A7, SLMAP, PCM1, SMARCD2, ABRAXAS1, ZNF696, FAM184A, IL18R1, RAG2, NDUFA11, AJM1, INPP5E, ACAD9, CRELD1, CEP89, NRBP1, AKAP5, SENP1, DCHS1, USB1, NCOR2, PNISR, AKT1, ADCY9, OCIAD2, CLN5, CAPN5, CHCHD5, CPM, DNHD1, NIPAL2, FAM156A, OPN1SW, SCAI, MUC6, NKX6-1, TSSC4, C2orf81, TRPA1, SLC35E3, CMYA5, CEP78, ADAMTS12, GPR107, ZNF778, SC5D, KCND1, NAA60, PRPF40B, GPATCH1, CTSA, CLDND2, SMCHD1, ASB7, HIKESHI, TTL, ADCK5, SRP19, PLEKHG4, ZFP36L1, GJD3, EFTUD2, TCHP, LIFR, POLR3A, SHANK3, VAMP4, SAMM50, SH3BGRL2, AKR1C1, MCRIP2, XRCC3, MYOC, MRPS17, FRMD4A, MALL, DGKH, BCL2L13, RUFY1, DIDO1, GYG2, SAMD10, FBXO27, SLC7A14, LRSAM1, RAB6B, IQSEC2, EFCAB5, TBP, COX19, WDR27, DDX51, IDS, CATSPER2, MCPH1, GGNBP2, ZNF829, SLC25A25, PSMC1, GLTPD2, TBC1D22A, THEM6, KCNC4, JADE2, FAM120AOS, PIGX, SS18L2, MSL2, MYH3, PPM1B, SCN9A, PTPRH, TBL3, PRIM1, GAS2L1, MSI2, LIPE, DNAAF19, TSHZ3, RSRC2, STXBP4, RO60, ETAA1, CXCL5, ZNF540, L3MBTL1, NOMO2, DDX19B, SCARB1, FES, FAM149A, SH3YL1, LMF1, NKX2-6, RHOT1, CHPT1, NPIPA1, STAMBP, ZSCAN5A, NDUFS7, ZNF630, WDHD1, GLDN, SCO1, ALOX12, FIZ1, ATG7, EIF3C, HACL1, PHF20L1, AGO1, FAM86B1, MVK, PTTG1IP, ULK4, DUSP28, ARL17A, TMPO, SPSB3, ZDHHC23, P4HB, GATD1, MXRA7, MLH1, TARBP1, ZNF514, UVSSA, FAM120C, KPNA1, RRP12, MIA2, PLXNA2, MGST2, UMAD1, CNTLN, ABHD5, CBLL1, STON1-GTF2A1L, TNK1, ODAD4, SPSB2, GPR3, LRP4, SOD2, CHADL, MAP6, MTARC1, HYCC1, ANKRD37, ACADM, FAM227A, PDZD2, ZNF316, ACO2, AGBL2, NLGN1, EMILIN2, H2BC4, RUNX2, HRCT1, MYO1B, TTC19, TSPAN11, FAAP100, USP44, IRGQ, RIMBP3, DCK, WDR5B, MDH2, C1D, TADA2B, ANO10, MST1, ZNF33B, FILIP1L, ACOT2, FOXK1, POLR3H, GLIPR1, PUDP, DDX3X, MAN2C1, LOC102723475, ANKEF1, RECQL4, FADS3, CARD9, CTSZ, TTN, ZNF331, ZNF66, GRIN3B, KAT8, IREB2, C21orf58, AR, PMS2, ALG6, NSD2, ZNF732, FSAF1, DNLZ, PKDREJ, NAA35, RAB18, ERCC4, COX11, NFATC1, NBPF10, METTL24, KCNQ5, CCDC122, NDUFS1, DYNLT4, PTOV1, SARM1, C2, CRLS1, SNRK, APOLD1, PSMC6, LUZP1, NFIB, SPTLC3, FLT1, LSM8, MROH7, SAAL1, LGR5, DHRS4, CSPP1, ZFTRAF1, NFKBIZ, SYNE1, PCNX1, HNRNPA0, LPP, TSNAXIP1, TMED3, MICALL1, EYA3, CFDP1, UBXN6, RNF41, FBXO46, G3BP2, RPS29, PSMC2, IGFLR1, INSIG2, MLANA, EID2B, CNPPD1, CENPT, JMJD6, ZNF730, ZNF658, KCNH6, AUNIP, PDCD2, ZNF345, VCAM1, HAUS8, DR1, ZNF594, GOLGA8A, SH3GLB2, ZNF707, TRRAP, H2BC11, WRN, MRM1, STT3A, KRTAP1-3, SCN5A, MPHOSPH9, CSNK1D, NUDT6, GDF6, JMJD4, ZHX1, SH2B1, CHD9, TMEM177, AK2, CHUK, TMEM138, ERAP1, CREBRF, PARVB, SLC25A39, SNX8, MLYCD, IKZF4, NAMPT, GNA14, B3GALT2, STKLD1, SNAI3, SYCE2, CBX2, RAB42, DNM3, NIPAL3, RPAP1, PDE3A, PRDM11, TAB3, ENDOV, STAT1, ZNF607, SLC4A1AP, CNOT3, WRAP73, ASAH1, DKK3, CATSPERT, QRICH1, SPRYD4, ARHGAP29, USP8, ZBTB32, GLRX5, KNDC1, DCLRE1C, MSL3B, FAM177A1, E2F3, NOXO1, WDR20, ZDHHC20, MNAT1, RBM23, OFD1, EIF3J, TMEM213, LYPD5, XYLT1, CFAP157, ERCC6, PCNX2, PARP8, TRUB2, ECI1, BROX, ZNF335, BRCA1, CBX8, RIC8B, TPGS1, CEP135, MYH16, EIF2AK3, ZDHHC14, HFE, TMEM39A, PPIG, RBM25, CTSC, VPS37D, IGFBP6, RRP8, SLC27A3, ZSCAN16, AKAP8, FLNB, APOE, KIAA0586, NRXN2, HDDC3, DUOX1, AKT1S1, MAU2, GNL3, MRPS25, SLC4A2, TMEM92, APC2, MMACHC, COL16A1, ZNF709, RAD9B, SPG7, RABL2B, APTX, SERAC1, STAG3, CEP41, RHBDD3, TUBE1, MTHFR, TIAL1, NAXE, PITPNC1, CCDC24, NDRG4, TMEM107, GABPB1, GNB1L, SIRT4, KIAA1671, ME1, ZNF492, BOD1L1, PNP, TSR1, ADAM33, NLGN4X, EIF1AY, LRATD1, ZNF561, PPP4R3B, UBE2A, DTWD1, KIAA1549L, PDK4, DYNC1LI1, GBP3, THBS2, NAP1L1, CHLSN, IGSF10, KDM2B, KCTD7, CARD14, ANGEL2, DENND1B, CCDC200, CALHM2, CNNM3, EIPR1, SLC35G1, PCMTD2, ZNF711, NOTCH2NLR, ZNF682, CC2D2A, SLC22A13, TCN2, FBXO22, RBM14, ELP2, ATRNL1, PHF14, RPGRIP1L, ARHGEF35, ZNF195, TRMT61A, BPHL, COQ5, CCDC8, BSDC1, MBOAT7, EDEM1, P4HTM, ANKRD31, ENY2, SQSTM1, RAB1A, UFSP1, ECHDC2, SPTBN2, TLE4, SERPINB6, FHOD1, FNDC11, XPA, FKBP11, ANKS1A, MON1A, PALS2, TMEM33, RBBP5, TCF25, L3MBTL3, C1orf21, DHX9, IBA57, TMX4, QTGAL, UQCC1, ALG11, CHML, OBSCN, KCTD2, SDHA, KCNB1, MYO1F, MORN1, CREB3L4, ZNF891, PPP2R2A, POP4, SLC10A4, PLXDC2, CKMT2, KRT222, CLN8, NPIPB3, MXRA8, KCTD12, ANXA4, PCIF1, NINJ2, IMPDH2, NFE2L3, TMEM132B, DET1, ZNF486, SH2D5, THSD7A, ZP3, TTC31, PDE4B, EIF3L, MRAS, TMEM101, RAG1, PLEKHG2, ZNF75A, ANAPC10, ZNF496, KIF9, ZNF235, DHRS11, ALAD, FAM78A, TONSL, CLUH, SPAG8, CSNK2A1, C19orf25, LACC1, USP35, ZNF774, KIF2C, CDK14, AP5S1, REV1, CPTP, SCAND1, PDXK, PHB1, NME5, LTBP4, NIN, HELZ2, FECH, AVEN, NIP7, POU6F1, DNAJC15, TMPRSS9, RBAK-RBAKDN, PGM2L1, NUDT3, NANOGP8, ATXN7L3, SPAG16, HIVEP3
